Paper: PMC4407711
Gene lists read by software from the paper's tables and supplementary files (Rummagene). Names were converted to human gene symbols, whatever the organism studied; row order is not kept.

Column: 12885_2015_1283_MOESM1_ESM.xlsx-a-_Data_on_broken_Amp_Del-Unnamed_2
Genes (22): FAM177A1 NPAS3 RTF1 TSPAN32 MMAB PIEZO1 DGKA CTSW RUNX1 LIMA1 AKT1 SPRYD3 SPG11 TNS2 HSPA4 TRMT2A TAFA5 NVL RANBP1 TADA2A C19orf18 NR1D1

Column: 12885_2015_1283_MOESM1_ESM.xlsx-b-_breakpoints_in_ovarian_GCTs-Unnamed_8
Genes (5): NPAS3 SPG11 C8orf34 RUNX1 CELF4

Column: 12885_2015_1283_MOESM1_ESM.xlsx-c-_Enrichr_neigbors_CandDrivers-Unnamed_2
Genes (19): CTSW TADA2A NR1D1 RTF1 LIMA1 PIEZO1 SPRYD3 MMAB C19orf18 TRMT2A NVL HSPA4 TAFA5 RANBP1 DGKA AKT1 TNS2 TSPAN32 FAM177A1
